Source: Rummagene, which extracts columns of genes from supplementary tables. Genes are given as human symbols even where the study used another organism, and not in the table's order.

Genes (29): CDK2 EMSY IL4 ARFRP1 ADAD1 IL2RA CLEC16A RAD51B IL7R IL13 LCE1A ACKR5 IL1R1 GLDC CD247 RERE GSDMA RUNX3 D2HGDH SMAD3 FLG HLA-DOB EVI5 IL33 KRT24 SLC25A46 NRROS ALG9 TLR1
Column: NIHMS955373-supplement-1.docx-9-Representative_gene
Caption: 11 of 12 functional categories with only exception being repressed regions (Figure 1 and **Supplementary Table 1**)

Genes (9): EMSY KPLCE IL4 SMAD3 CD247 RERE RUNX3 IL13 CLEC16A
Column: NIHMS955373-supplement-1.docx-10-Gene_symbol
Caption: 11 of 12 functional categories with only exception being repressed regions (Figure 1 and **Supplementary Table 1**)

Genes (49): GFI1 LINGO4 KIF3A SLC22A4 AAGAB HLA-DQB2 HELZ2 NRROS RAD50 SUOX GAL3ST2 IL4 CFAP68 HLA-C RERE IL33 TIMELESS PDCD1 TLR10 HLA-DRB1 CDC42SE2 FAM114A1 ARFRP1 RPS26 ORMDL3 BOK HLA-DQA1 STMN3 SIK2 HLA-DQB1 GSDMB ALG9 SMAD3 SDR9C7 TNK2 CS FDXACB1 CLEC16A IKZF4 RTEL1 CCNA2 ERBB2 MICA ZC3H10 WDR36 ZGPAT SMARCE1 APOM LAYN
Column: NIHMS955373-supplement-1.docx-13-Gene
Caption: 11 of 12 functional categories with only exception being repressed regions (Figure 1 and **Supplementary Table 1**)

Genes (29): CAPSL IL2RA SMAD3 FAM114A1 IVL ADAD1 GLDC KRT24 IL13 CD247 ALG9 EVI5 ERBB2 IL1R1 HLA-DOB ZNF217 D2HGDH ARFRP1 KPLCE SLC25A46 EMSY ACKR5 CDK2 RAD51B RUNX3 RERE IL4 NRROS CLEC16A
Column: NIHMS955373-supplement-1.docx-15-Representative_gene
Caption: 11 of 12 functional categories with only exception being repressed regions (Figure 1 and **Supplementary Table 1**)

Paper: PMC5980765
